Paper: PMC10031921
Gene lists read by software from the paper's tables and supplementary files (Rummagene). Names were converted to human gene symbols, whatever the organism studied; row order is not kept.

Column: 13059_2023_Article_2885.nxml--TF
Caption: enrichment in IR vs. non-IR events, following a strategy similar to our previous work [**1**]  Enrichment of C2H2 ZF TF binding in IR compared to non-IR events quantified using ChIP-seq peaks of the corresponding TF. We note that for the bottom three TFs, the p-value is for the significance of enrichment in non-IR eventsEGR1MAZZBTB7ASP1SP2ZNF263FOXK2GATA1JUN
Genes (9): EGR1, FOXK2, GATA1, JUN, MAZ, SP1, SP2, ZBTB7A, ZNF263
